Paper: PMC9052686
Source: Rummagene, which extracts columns of genes from supplementary tables. Genes are given as human symbols even where the study used another organism, and not in the table's order.

Column: 12935_2022_Article_2601.nxml--Protein-coding_genes
Caption: of genes on their expression [55], two G-quadruplex structures in the 5′ UTR of TGFβ**2**  The presence and function of G-quadruplexes in mRNA coding genesTask3BAG-1NRXN2αTGFβ2ARPC2KNCJ11PSD-95NRAS5′-UTRHnf4a1Bcl‐2SMNDC1FADS2PITX1p53SNCANRF2ADAM10VEGFNR2BNkx2-5APPGap-43MDM2PIM1c-MYCHOXC10CD44
Genes (15): CD44 FADS2 VEGFA APP PIM1 NRAS GRIN2B HOXC10 ADAM10 SMNDC1 BAG1 PITX1 ARPC2 SNCA MDM2
